Source: Rummagene, which extracts columns of genes from supplementary tables. Genes are given as human symbols even where the study used another organism, and not in the table's order.

Genes (8): TP53, IL1B, CXCL8, GAPDH, WNT16, CASP3, IL6, IL1A
Column: 13075_2021_Article_2670.nxml--Gene
Caption: was normalized to GAPDH. The primers used in the study are listed in Table **2**  RT-qPCR primersGAPDHWNT16TP53CDKN1A (p21)CASP3IL1AIL1BIL6IL8

Paper: PMC8653593
